Source: Rummagene, which extracts columns of genes from supplementary tables. Genes are given as human symbols even where the study used another organism, and not in the table's order.

Genes (96): FLT4, CDH1, ITGAM, IL5RA, HOPX, GP6, KRT15, CLEC14A, ADGRE1, ACTA2, TCF7, GUCY1A1, LYVE1, AQP5, EPCAM, MMP10, CD19, FLT1, EMP2, CLDN18, AQP3, CFTR, ASCL3, ITGA2B, CSPG4, SCGB1A1, TGFBI, CD34, NAPSA, DCLK1, PDZD2, CD14, MMP2, COL13A1, NCOR2, THY1, IL33, ITGAX, ABCA3, CCR3, MS4A2, PECAM1, GATA2, FLT3, POSTN, SFTPC, SFTPB, RORA, TAGLN, CD68, IL7R, MMP11, RGS13, PDPN, GYPA, CDH5, NCR1, COL4A3, GATA1, DAPL1, S100A8, PTPRC, MFAP4, VWF, NFIA, CLIC5, DCN, CD3E, AGER, EMCN, ACE, NGF, SOX17, MYH11, MS4A1, ITGB3, COL1A1, CXCR4, KIT, ALAS2, PROX1, PDGFRB, CSF1R, FOXQ1, LUM, SDC1, SCGB3A2, TSLP, COL14A1, FCER1A, HSPG2, CSF3R, PSMD5, CXCL1, COL1A2, CD3G
Column: 41590_2023_1504_MOESM32_ESM.xlsx-ED_2C-Unnamed_0

Genes (9): C12orf57, C5, C9, C4A, C7, SUPT20H, C3, C6, C2
Column: 41590_2023_1504_MOESM8_ESM.xlsx-Sheet1-Fibroblast_cells
Caption: programs related to interferon (IFN) response, inflammatory cytokines (ICs) and chemokines, STAT3 and interleukin (IL)-**6**  KP_Significant_factors_on_cell_subsets

Genes (48): FBXO28, UCP3, ARG2, APOC2, CD274, TGM2, CARMIL1, DGAT2, BLCAP, UCK2, ARG1, TREM1, OLR1, SPP1, DMKN, PRDX6, EGLN3, UPP1, HILPDA, CLEC4D, FCRLB, HAVCR2, LRRFIP1, SMOX, VEGFA, SOD2, COL4A1, PLAUR, SRGN, PLA1A, PPP1R3B, SLC2A1, RGCC, RAI14, IGFBP6, SPHK1, ALAS1, MET, NDRG1, BDH2, GSR, CHD7, SH2B2, ERRFI1, VCAN, INHBA, RHOV, NRG1
Column: 41590_2023_1504_MOESM12_ESM.csv--Common_genes_F0_Exp5_-_F23_Exp2
Caption: including Treg cell depletion-induced gene programs in Arg1+ macrophages (Fig. 3e,f and Supplementary Table **10**)  Shared_Mac_KP_23_bleomycin_0_genes

Genes (163): UBL4A, LRP4, CALHM6, CD302, PRDX5, GBA1, IL1RN, MIF, PRRX2, ISG15, IFITM3, IFIT3, IFI35, IRF7, MKX, DNMT3L, NDNF, PLSCR2, NEK6, PVALB, IFI44, MYO1B, C2, MCFD2, RIPOR3, HMGN2, FGGY, CYP7B1, EFEMP2, HSD11B2, RFC5, SPIRE2, TNFSF11, NUCB2, CHL1, IL33, PROS1, SRPX, H6PD, SPCS2, TMEM150A, SRGN, SND1, FNDC5, GORAB, BORCS8, NFASC, SEC61B, STING1, FTH1, STAT1, PPIB, TST, TNFSF8, TNFSF13B, RTP4, IL4I1, OAS2, BST2, SNED1, PPIF, SSR2, ARHGAP15, NOL3, XAF1, IL1R2, APOC1, USP18, PARP9, ALDH1L1, FKBP2, ZDHHC6, TMEM256, LMAN2, BMPER, LY6E, MMP3, PFKL, GSTK1, PDK3, INCENP, LSM7, GPR39, SLAMF8, RSAD2, RCN1, DDOST, GRB14, NR1D1, TMEM132A, CHID1, SEC61G, SFT2D1, EMILIN1, NNMT, CACNA1D, SLC30A7, PMF1, KHDRBS3, GSTM2, TMEM176A, CXCL14, P2RX4, CFB, MX1, HSPA14, ANGPTL8, MLEC, RNF213, TMED3, HSD17B10, STEAP4, FAM110C, PSMG4, TMEM213, PRTN3, SP100, DHX40, LRG1, CSF2RB, VEGFD, SSR4, TMED10, LGALS3BP, CTSB, IFIT1, TMEM205, ADAM23, GPAM, ATP13A1, TMBIM6, OASL, PRDX4, PLAC8, PPIC, ANGPTL4, HM13, FKBP11, OSTC, PDIA6, CXCL12, CCL8, HP, PCDHB3, UNC93B1, PSMB8, LGMN, JAK3, PDIA4, IGFBP4, PRDX1, MLKL, ZBP1, PTRHD1, IFITM2, IL3RA, ALDH1A2, PLPPR3, ADAMTS15, CCDC167, COQ7, UGCG, ALPL
Column: 41590_2023_1504_MOESM6_ESM.xlsx-gene_list_factor_9_fibroblast_i-Factor-9
Caption: response (Irf7, Ifit3, Isg15; factor 9) and ECM-related genes (Fbn1, Fn1, Lamc2, Notch2; factor 1**4**)  KP_Fib_9,14,22_factors_on_subsets

Genes (184): FBN1, RPS17, ACKR3, ADAMTSL3, TRAIP, ANXA1, AVEN, ABCA3, IGFBP6, ACKR2, SYNRG, EEF1A1, FYN, MYZAP, EMILIN2, PAMR1, SCD, TNXB, RORB, INSIG2, TGFBR1, CXXC4, EBF1, POP4, DNASE1L1, BASP1, LSP1, BRI3, SPSB4, THRA, DZANK1, AGAP1, IGDCC4, FN1, ATP6V0E2, LAMB2, JPT1, FAU, FAM131B, ANTXR2, PDE8A, RPL23A, LRRN4CL, ITIH5, ARHGAP20, CHRD, FAM171B, NID1, EPHX4, SESTD1, ITGB3, ATP2B1, RPL22, RPS11, PPP2R2B, FAM167A, CHP1, WNK1, MFAP5, TGFBR3, SEMA3C, S100A6, GRK4, ISLR2, RGMB, FGF2, LIMCH1, DISP1, FEZ1, ITGA11, TMEM106C, LARP6, KLC1, ADAMTS5, ABRAXAS1, ADRA1B, FNDC1, SULF1, CRIP1, STXBP6, RAPGEF1, RADIL, EFS, SPRED3, SBSN, DIAPH1, RAB11FIP5, ADGRG2, STIM1, EFHD1, PTGS1, GNPNAT1, CLIP1, SNTB1, SULF2, ANXA3, PRDM8, AXL, PRKG2, NUAK2, ASPN, REV1, NOVA1, CAMK1D, CD248, WNT1, TRNP1, LZTS2, ATP11A, RAMP1, STX4, S100A10, AIF1L, CD34, MTCL1, BTC, RPL14, CD55, RAP1A, CMKLR2, DDAH2, DNAAF5, SYTL2, CSF2RA, BFSP1, AP1S2, QPCT, SEMA3E, PCSK6, SCARA5, ARHGEF28, WTIP, SLCO3A1, PCDH20, DPP4, PRRT4, NUCKS1, DOCK11, LURAP1L, SMIM14, POLB, DBN1, AS3MT, SSC5D, ADGRV1, COTL1, NOXO1, MCF2L, LAMC2, IL18, TEK, AIG1, BMP1, TPPP3, CAVIN1, SMAD4, NOTCH2, STMN4, PLA2G4A, ISLR, LRRC8C, GALNT16, TMEM100, MUSTN1, ARHGAP22, LAMC1, GAP43, S100A13, DNM1, DTX2, RPS15, HSPA12B, OPCML, RPL36, PDLIM4, ACKR1, TNFRSF11B, LIMS2, MGLL, ORC3, RALA, RAB32, NKX6-1, CADM3
Column: 41590_2023_1504_MOESM6_ESM.xlsx-gene_list_factor_14_fibroblast-Factor-14
Caption: response (Irf7, Ifit3, Isg15; factor 9) and ECM-related genes (Fbn1, Fn1, Lamc2, Notch2; factor 1**4**)  KP_Fib_9,14,22_factors_on_subsets

Genes (182): ARF6, ABCE1, RCL1, JAK2, TAF1, YRDC, MSL2, SIPA1L2, MAPK6, TFRC, EIF2S2, MRTO4, EIF5, GRWD1, ODC1, NIFK, PXN, FBL, SMARCA5, PFDN2, HTR1D, PPP1R15B, TIMM10, MED13, PDCD11, TGIF1, TMA16, GAR1, U2AF1, UBE2J1, BACH1, ITGA5, CEMIP2, TMEM170B, CCL2, GTPBP4, RASA2, LAX1, RCC2, FRAS1, DDX21, HNRNPAB, IVNS1ABP, LYSET, TFPI2, CDV3, ADSS2, ETF1, TNFAIP8, MPHOSPH10, NOP56, NOC2L, ZHX2, SRXN1, CXCL2, UTP4, MARS2, BAZ1A, NMD3, FST, RNF149, CD44, MPP7, GFPT2, TRMT10C, IPO5, TTC36, TBK1, NAA15, TSR1, UTP15, ALKBH1, UGDH, TMEM132E, GNA13, NGF, NHP2, LARP4B, ARHGAP31, PUS7, XPO4, UAP1, NAT10, LARP4, CEBPZ, ERRFI1, NUP160, HEATR1, TOMM20, PROCR, SLC7A1, DUSP16, SUB1, EMC6, NOCT, FAM107B, FGFR1, ZC3H15, PABPC4, HAS1, NOLC1, NT5DC3, POLR1F, PVR, SLC2A1, HMGA1, ELL2, DNAJA2, RRP12, CMTR2, RRP9, RRP1B, RHEB, ESF1, AHCTF1, INTS2, SUCO, FUBP1, IL15RA, XPOT, ALYREF, SMAD7, MAK16, DUSP10, CXCL1, SDAD1, QTRT2, BRIX1, CSF2, ACSL4, LSG1, CCL7, RRP15, EIF3A, MED7, HAS2, CXCL3, NFKB1, NFKBIB, AOC2, CCNYL1, PTPN23, REL, NIP7, RAB8B, AFF1, RBBP8, MID1, SNU13, SEH1L, TNFAIP6, EML4, CSF1, GNG4, ELF1, SPSB1, NETO2, LIN54, EIF4E, MAP4K4, NUCLEOLIN, HIF1A, HNRNPU, FTSJ3, PTX3, CCDC86, WDR43, NR4A3, HK2, VASN, PTPN2, STX11, PPAN, FASTKD4, ZMYM1, MDN1, GABPB1, GNL3, TNFRSF1B, FOSL1, CLIC4, USP16
Column: 41590_2023_1504_MOESM6_ESM.xlsx-gene_list_factor_22_fibroblast-Factor-22
Caption: response (Irf7, Ifit3, Isg15; factor 9) and ECM-related genes (Fbn1, Fn1, Lamc2, Notch2; factor 1**4**)  KP_Fib_9,14,22_factors_on_subsets

Genes (170): ICOSLG, PNRC1, AMHR2, SH2B2, HIVEP2, CASP4, MAPK15, CIART, NOCT, ENDOV, RBM48, BIRC5, FOXP4, CRYBB3, HOMER1, PPP1R18, WSB1, NEURL3, CDC42EP4, COL11A2, FBXO28, BBC3, TWNK, GRAMD1A, CTRL, BCOR, MILR1, LEMD2, RDH5, NFKBIL1, IRF1, AMN1, MOB3C, EGR2, DBP, MAP3K14, CSF1, GDF15, H4C9, NFKB2, CSRNP1, TRIT1, VARS1, DLL1, ELOVL6, SDCBP2, DPH5, TEF, MAFF, RPP38, NOP58, CTRB1, CTPS1, MB21D2, ATRNL1, SMARCD3, NR1D1, MGA, IRF5, PINX1, HPX, DDIT4, BIRC3, ALG12, N4BP2L1, PRR7, TIFA, SLC25A25, PARP3, IFRD1, CIRBP, IL4I1, AACS, RUMY1, KYAT1, SHB, PATL1, TNIP1, HIVEP1, PIM1, RAB20, CAMK2N2, RD3, ZBTB21, SOCS2, POGK, PANK2, PCF11, ARMC3, SUN2, GPBP1, EOGT, MECOM, CCRL2, SUPV3L1, TTC21A, PPP1R10, GSE1, OAF, ICAM4, JAK3, PLPBP, NINJ1, CDKN2AIP, NOD2, LAT2, HDC, BCL3, PIK3R5, ZHX2, PER1, LDLRAD4, SLC6A6, ICAM1, TMEM91, TANK, TGIF1, FOSL2, TK1, SBSN, FGF2, DIPK1B, PUS1, FBXW10, SRSF5, MED13L, BHLHE40, STX11, SLC25A47, FADD, RIGI, INTS6, ASPRV1, N4BP2L2, TNFAIP3, MRPL38, FUT2, CBX4, PIM3, GTF2IRD2, CEP63, RELB, DDX31, GNL3, STMN4, CLK1, BORCS6, EBF1, HOOK2, ZBTB2, PIM2, MVD, SEMA4C, TCF19, SAMSN1, ZNF296, S1PR2, CDKL1, RALGDS, LYRM7, TINAGL1, CD40, SAMD14, EXOC3L4, NR1D2, KDM6B, SLC17A9, MIDEAS, ZC3H6, CHD2
Column: 41590_2023_1504_MOESM5_ESM.xlsx-gene_list_factor_3_endo_imputed-Factor-3
Caption: We observed several notable patterns, including the inflammatory or activated capillary VEC factor (factor **3**)  KP_Endo 3,8,15,17_factors_on_subsets

Genes (174): ADGRL3, SNX14, ACER2, SPTBN1, TMOD2, IFITM10, PRDM11, GATA2, GKAP1, VEGFA, GLB1L2, ACVRL1, AMIGO1, LUZP1, SUN1, HMCN1, CHAMP1, ADGRF5, TNRC6C, HYAL2, DPP4, SMAD6, AQP1, PLXNC1, TOR3A, CALCRL, SLCO2A1, NKD1, TMEM100, DISP2, ADRB2, NIPAL3, SNX21, IDO1, PREX2, FOXF1, PARP11, ARHGEF26, GSTM1, BMPR2, FMO1, ADGRE5, RDX, CAV1, MIGA2, CD74, APH1A, RAB27B, GRTP1, GCFC2, TTI2, MAPT, CDK14, NCKAP5, CADM1, AKAP7, TSPAN7, FGFR3, RASGEF1A, S1PR1, EFNB1, SLC3A2, GOLM2, PDE9A, CHID1, STT3B, LRRC8B, CLDN5, RAMP2, CD47, ACAP2, DAAM1, PDP2, TASOR, NTRK2, LIMA1, SGIP1, PARD6G, TMCC2, DNAH8, PITPNC1, QSOX1, SCN3B, CLDN3, DHCR24, TMEM221, AKAP9, PTPRB, KLHL5, LTBP1, EFNB2, SEMA3C, BRD9, ATP13A2, XDH, ACE, HPGD, CAV2, CIITA, ADGRA3, ARAP2, RNF144A, CASZ1, LY6E, NIPAL2, AARD, MFAP2, CTSD, ACKR5, GHR, ITPRIPL2, CADPS2, CEP290, TMTC2, PRRT4, RASAL2, LMTK1, THAP3, JUP, MEIS1, TMEFF1, CYP4B1, SLC43A3, OAS2, GCC2, NLGN2, PLLP, NUCKS1, ICAM2, THBD, CYTH3, CD36, ACKR4, ANKRD44, PDE3A, FNBP1L, ARL4D, ATP2A3, SLC16A9, NTN1, WDR11, NUMB, PRX, EPAS1, WARS1, SLC24A4, TEK, LPL, ADRB1, NCALD, ITM2B, CEP41, HILPDA, EPHA4, EPB41, LIFR, SCN7A, PLTP, UCP2, CLEC14A, PRR12, EHD4, BDP1, CAVIN2, TAP1, ASAP2, SEMA3G, P2RX4, TCN2, CACFD1, PTGFRN, ALAS1, ALDH2, LY6S
Column: 41590_2023_1504_MOESM5_ESM.xlsx-gene_list_factor_8_endo_imputed-Factor-8
Caption: We observed several notable patterns, including the inflammatory or activated capillary VEC factor (factor **3**)  KP_Endo 3,8,15,17_factors_on_subsets

Genes (184): USP36, SIAH2, CLK4, RABGEF1, NUP98, NAV2, KLF6, TMEM33, TNFRSF12A, TFE3, CSTF3, ZFP36, SLC7A1, IRF8, ATG2A, KANSL3, GPR4, VMP1, TIMP3, NFAT5, PPP1R15A, NEURL3, PLAUR, STX11, MCL1, HIVEP2, ARF6, SOX7, FLNC, SEC24A, FURIN, ADAMTS9, DUSP5, JUNB, SDC4, MAP2K3, CARS1, RADIL, IPPK, IRF2BPL, JMJD1C, HSPH1, IQGAP1, TGIF2, SIK1, TRA2B, DDX3Y, ATF3, SPAG9, MAPK6, DDIT3, ARID5A, WAC, PNRC1, BHLHE40, APOLD1, REL, PKD1L3, PHF23, ARL5B, PIM1, DUSP16, RAB20, EIF5, HSPA5, ZFAND5, PVR, ZSWIM6, TMEM11, PLK3, TRPS1, FLNB, SKIL, FOSL2, UBC, EPHA2, SLC20A1, CLK1, FOSB, ZC3H12A, NFKBIA, PCNA, NFE2L2, TAF7, SSH1, H3-3B, BTAF1, NEDD9, NOCT, IFRD1, SDE2, HBEGF, CFAP43, ADAMTS1, GADD45B, STAT3, HSPD1, RND1, BCL10, ABL2, CCR7, SRF, CLIC4, CFLAR, CDR2, CSRNP1, BRD2, GPRC5A, HMOX1, SAT1, YRDC, NT5DC3, DUSP8, GCNT2, DENND5B, JUND, COQ10B, SNAI2, HSPA1B, ERRFI1, MAFF, OSGIN1, KLF11, PRR7, BCR, SWAP70, TSC22D2, GADD45A, CCNL1, NFKBIZ, BIRC3, CCNT1, PPP1R18, EED, IPMK, ETV6, CBX4, KDM6B, BATF3, P2RY2, HSPA2, RELB, TNFAIP3, FOSL1, MAP3K8, MAFK, ICAM1, MAFG, SMIM24, PLEKHO2, NR4A1, DNAJB1, SBNO2, BAG3, CD14, NUAK2, SLC25A25, PCF11, GLUL, CASP4, SQSTM1, RNF185, NABP1, ETF1, CHD1, PDE12, NUP210L, ATF4, MAST4, NFIL3, FUT2, CCNL2, PELI1, DNAJB4, SERPINE1, DNAJA1, RNF19B, BRWD1, GNA13, SLC25A33, NOD2, TIPARP, PIM3, LMNA
Column: 41590_2023_1504_MOESM5_ESM.xlsx-gene_list_factor_15_endo_impute-Factor-15
Caption: We observed several notable patterns, including the inflammatory or activated capillary VEC factor (factor **3**)  KP_Endo 3,8,15,17_factors_on_subsets

Genes (186): ADH5, RPL38, RPL39, SUSD2, PGAM1, ATF1, NHP2, CD63, EIF3K, RPL29, NDUFS8, MRPL52, EIF5A, ISYNA1, LLPH, DDX27, HMGB3, PDCD5, RPL22, STAMBPL1, SERF1A, RPS9, BEX3, NECTIN3, GSS, TFAP2A, LARP7, WBP11, BYSL, TMA16, APRT, LTC4S, DRAP1, RPLP1, ZNF423, SNRPG, RPL32, ALAD, RPS18, RPL36AL, RPL37A, TSPAN5, TGM2, RPL26, GLOD4, RPS15, RAB13, C1QTNF12, MSANTD2, SEC61A1, TOMM20, WWOX, CFB, LGALS4, PSENEN, ATG3, PTMS, TSEN54, RPS8, ATP5IF1, EIF1AX, RPS5, RPL14, ACTN1, CTPS1, EFL1, TXNRD2, NACC1, AMMECR1, ALYREF, DIPK1A, EMP3, NDUFB6, RAET1E, HM13, H2AJ, MCUB, TOMM7, IFT25, SERPINB9, P2RY6, RPL17, RPS23, PITPNA, RPL41, TRAF4, MACROD1, NOB1, COMMD1, RPS13, PSMG4, NAPRT, VASN, TMIE, PRELP, STRAP, PEDS1, S100A11, RPL35A, MRPL10, TPD52L1, HIGD2A, RPL24, SRM, LYAR, BST1, TIMP1, CWC27, NGF, TUFM, FAM114A1, PRKCA, ATIC, PPP1R14B, NPM3, RPL37, GLRX5, GNL2, HOOK2, RPS6, SET, TBC1D24, COMMD7, CSRP2, CH25H, RPL13, RPS25, GLRA1, PLPP2, RSL24D1, MYO19, ZDHHC2, FUCA2, PHPT1, TUSC1, KPNB1, ACAD9, RPL36A, SYS1, SSR4, RPL12, RPS26, MRPL30, TOR1AIP2, LRG1, MMAA, TMA7, PEMT, SLC68A1, TSC2, RACK1, RPS20, RPS28, EEF1D, GDA, CLNS1A, RPS12, RPS15A, BACE2, EIF5B, LCN2, LGMN, PUS7, IL1R1, PLPP5, MTERF3, FTH1, RPSA, GPR107, NUMBL, CRLS1, TENT5C, ATP1B3, EIF3E, CYB5R1, HCFC1R1, RIDA, TIMM9, UAP1L1, SNRPF, ETFA, SEC61B, RTCB, NCF2, POLR1H, TMEM35B
Column: 41590_2023_1504_MOESM5_ESM.xlsx-gene_list_factor_17_endo_impute-Factor-17
Caption: We observed several notable patterns, including the inflammatory or activated capillary VEC factor (factor **3**)  KP_Endo 3,8,15,17_factors_on_subsets

Genes (32): TMEM100, THY1, KDR, CYP4B1, SLC6A2, CH25H, CDH5, FGL2, EDNRB, PECAM1, HEY1, PLAT, GJA4, GPIHBP1, CP, CD200, LYVE1, FIBIN, FBLN2, MGP, HILPDA, VCAM1, BST1, EDN1, GJA5, SEMA3C, FOXF1, PROX1, BST2, VWF, CADM1, MMRN1
Column: 41590_2023_1504_MOESM33_ESM.xlsx-ED_3A_upper_panel-Unnamed_0

Genes (52): TAGLN, C3, PDGFRA, COL14A1, ELN, POSTN, COL13A1, CNN1, S100A4, FABP5, FGFR4, SERPINF1, MFAP5, FABP1, CSPG4, IGFBP4, APOE, BGN, COX4I2, FABP4, PDGFRB, UPK3B, VEGFD, TRPC6, HIGD1B, SLC7A10, PI16, BSG, SCARA5, ASPN, WT1, LIPA, WIF1, COL1A2, FAP, MCAM, ENTPD2, FST, LPL, ITGA8, FN1, FGF18, COL1A1, VTN, GPC3, MYH11, GATA6, PDPN, ACTA2, MSLN, PLIN2, TBX2
Column: 41590_2023_1504_MOESM33_ESM.xlsx-ED_3B_upper_panel-Unnamed_0

Genes (64): CLEC10A, PLD4, BCL11A, TCF4, KRT79, FLT3, CCR7, ACE, ITGAX, ZBTB46, S100A9, MARCO, CD74, CSF1R, BATF3, IRF4, FN1, MARCKSL1, SEMA7A, MRC1, CSF3R, IL12B, CADM1, APOE, IRF8, CCR9, FSCN1, RUNX2, CCR5, CD86, CTSD, LY75, GPNMB, F13A1, CTSB, SERPINB2, NFKB2, ITGAL, ARG1, C1QC, TNFRSF9, S100A8, CD274, C1QA, CD207, CEBPB, CCL17, KRT19, CD300E, C1QB, VCAN, CD40, MAFB, BST2, STAT4, BIRC3, CCR2, CLEC9A, IL1B, SPP1, XCR1, CX3CR1, CCL22, CD68
Column: 41590_2023_1504_MOESM33_ESM.xlsx-ED_3C_upper_panel-Unnamed_0

Genes (45): MAFF, TIFA, DIPK1B, PER1, ICAM4, FOXP4, SLC25A25, TINAGL1, TGIF1, GRAMD1A, WSB1, CSF1, RAB20, MAP3K14, NR1D1, CASP4, JAK3, ARRDC2, TNFAIP3, NR1D2, NOCT, GCH1, SDCBP2, EGR2, N4BP2L1, POGK, STX11, DLL1, MRC2, BCL3, S1PR2, SH2B2, SOCS2, OAF, CDC42EP4, BIRC3, CSRNP1, PPP1R18, PARP3, PRR7, FKBP5, RDH5, FOSL2, BHLHE40, VARS1
Column: 41590_2023_1504_MOESM29_ESM.xlsx-panelE-gene

Genes (1238): PLAGL2, SAMD4A, SDCBP, CCT3, MITF, MRPS18C, SBNO2, SLCO3A1, ZNF830, KLHL18, CRY1, SLC38A1, SGMS2, DEXI, CPSF7, FJX1, ST7L, USP12, BMP1, STK17B, NUS1, ARHGEF2, GNA13, VPS54, ELL2, GDAP2, ZSWIM8, PLIN3, IGF1R, ZER1, ACSF2, JDP2, SLC39A8, SLC11A1, STC1, MLF1, RNF217, INIP, FAM216A, BAHCC1, RC3H1, MRPL53, NEDD4L, CACTIN, GARNL3, SH3PXD2B, BCR, BMPR2, ZNF7, CDK18, WAC, ZNF579, TLE3, SNX33, KIF1B, SNAPC5, ETF1, SLC11A2, SNAP47, HBEGF, LDLRAD3, ACKR5, ATF5, MVD, DHCR24, PANK3, NFKB1, YPEL2, SPHK1, TGM2, SLC12A7, KSR1, FAM43A, PYGL, RFX2, TRAF1, BRWD1, HMGB2, XPO5, SLC31A2, LONRF3, TGFBR3, KLHDC4, PCMT1, ZNF609, NPTXR, RNF19B, SLC25A33, TMEM11, NIPA2, MTMR4, PSKH1, RRP15, NDUFAF6, MED24, RRAD, CSNK1G2, GPM6B, ARHGAP42, ICAM4, FHL3, SNX1, EMP2, TMEM33, ID4, SPRY4, MAST4, DHX33, ZNF839, INHBB, MRPL36, CEBPD, ERBIN, FOXO3, PDLIM1, SELE, RPUSD2, BUD13, APLN, TRIP10, POLR1A, HDAC9, PROSER2, ARL13B, TUSC1, CCND2, THOC6, RUNX1, PIM3, TOR1AIP1, SDHAF1, NUP153, PNRC2, LRIG3, ATF4, FOXJ2, SIK3, PROCR, CSF1, SYBU, B4GALT1, PRC1, CLIC4, B3GNT5, RPA1, RBM48, ZSWIM4, FOXC1, SLC7A7, TEX30, HOMER1, ALKBH6, HIVEP1, PTHLH, CDC42EP2, RASA3, MYC, MALT1, DDB1, POU3F1, TUBB6, MEOX1, SLMAP, URB1, MOCS3, BACH1, ATE1, TGFB3, ASAP3, ZNF335, CSRNP2, FEM1C, CCDC6, KNSTRN, HIF1A, INSR, UGCG, THUMPD2, IL6, CCDC71L, NOC3L, RLIM, POP7, P3H2, METRNL, KCNJ15, FAM117A, TAF5, UBA6, TXNDC5, CDK19, COPG2, SLC25A44, MAP3K14, CDC37L1, WDR47, GIT1, SNTB2, PORCN, GSK3A, MSANTD3, CHRAC1, POMP, MEX3C, PARP8, CSF3, RINT1, NFKB2, KDM3A, FNIP2, ERLIN1, SAMD4B, RRAGC, INTS12, PPTC7, SLC30A6, MAGOH, NT5M, METTL21A, CNOT10, SOX17, CISH, TNFSF9, SLC25A51, SRF, TEX10, HLCS, TKT, KLHL28, ZNF655, TMEM70, MAP3K2, CHRM3, GSTO1, MTA3, BNIP1, NDEL1, ACTA2, ARAP2, SKI, USP36, INTS7, PATL1, MSH6, BIRC2, DYRK1A, SFRP2, OSBPL6, CCDC3, PRKCA, DNAJC9, RPGR, B4GALT5, CAV2, TUBA1C, PAQR7, DCXR, NCOA5, CNOT12, USP40, GPHN, LHFPL2, CTBP1, ABCC1, TRPC1, PLAT, TINAGL1, ADNP2, TNFRSF1B, TRIM16, EVA1A, SOCS5, ZDHHC13, ZC3HAV1, RAP2C, LRRC32, MOSPD1, DNAJB9, ITPR1, STK35, HIVEP2, MRRF, ZNF692, POLG2, LSM12, TFE3, CUEDC1, GEMIN7, TMED5, KLF7, TXNL4A, IER3, KDM7A, UBOX5, G3BP1, MON2, ORC4, ACTR5, ODC1, CCDC9, STX11, AMIGO2, ING1, STXBP2, CCNL1, CPEB2, PTPN23, BCL10, CTPS1, EMC6, ELL, NOP58, EVA1C, GAK, EFHD2, ATG16L2, TMEM168, GPRC5A, TNFAIP3, RTN2, PI4KB, WWTR1, GRHL1, TRIP6, SLC30A1, RCL1, CRISPLD2, DNTTIP2, ELAC2, ARID5A, CCDC22, POMGNT1, NOP14, PITPNA, ACSL1, CPT1A, YWHAH, GLA, TGFA, GPSM1, ZC3H12A, FEM1B, VPS53, LYPLAL1, DUSP4, PMAIP1, AP1S1, POLR2H, KCMF1, PLAUR, OLR1, EIF5B, DOC2B, MTCL1, TRIM41, FERMT2, BTG3, TSC22D2, MAP2K3, HYCC2, KDM8, ZNF384, GNAI3, FOSL2, KCTD10, FABP4, PLEKHB2, GFPT2, FAM107A, IGFBP3, THAP11, RDH10, GTF2B, TGIF2, MCL1, NFIL3, CCRL2, VOPP1, KLF16, HDX, MB21D2, KCTD13, WDR55, ACKR3, FASTKD3, GAN, ZFP90, ADAMTS9, SLC5A3, PPP2CA, TIPARP, SCARF2, PFDN2, GCHFR, ILKAP, DENND4A, SMS, SPG21, WSB1, NASP, DSEL, TRIB1, CHD1L, FBXO34, UBR1, LMNB1, ALS2, HSPB8, MID1, STMN3, ARL5B, BLZF1, RBSN, NEDD9, TNFRSF11A, QSOX2, NLK, ACCS, PDZD8, PPP2R1B, RHBDF2, FKBPL, SRGN, RNF2, NOCT, NDC1, PCTP, FAM124A, DAPK1, RAB5A, KLHL21, MYRIP, DENND5B, AKR1E2, KCTD9, VAV2, NAV2, ZNF598, ZNF436, LACTB, SRSF1, PARP6, DVL2, CYB5D1, EIF4A1, DEDD, DUSP10, PDHA1, MIGA2, LTBP3, AREG, DLC1, MBD2, ZBTB43, RNF122, SIMC1, SLC1A5, PGD, TSFM, MARCKSL1, SRPX, FICD, PFAS, UTP20, CTDP1, EPS8L2, IL6R, PKNOX1, SLC16A3, TDP1, MTERF2, SAR1B, THBS3, ARRDC4, PDE12, VPS37C, BLOC1S3, HUS1, HMCES, POLR3D, NAT14, FPGT, ZBTB47, SLC7A1, TERF2, LANCL2, GPRASP1, SKIC8, LGALS1, GFM2, AKAP10, METTL22, SMCR8, TMCO4, SMG7, SEC23IP, CENPW, PLOD2, ZBTB5, CCNC, TIPE1, ZCCHC17, ACTG1, FGF7, LMCD1, PLPP6, ZBTB49, ANPEP, PTAR1, ABLIM1, SENP5, MFSD6, MAEA, NAA30, MERTK, TFB2M, E2F5, NFKBID, ARID5B, TPD52L1, ZNF593, RPP21, GMFB, FBXO36, TFPI2, NUAK1, MRPL28, BATF2, PELO, EHD1, PSMB3, TTC7B, CD83, FTH1, TRMT61A, RIN3, COX10, PSMD5, LMF1, RAPGEF4, G2E3, MBD1, RELT, DUSP5, SCRN2, SAMSN1, KBTBD2, SDC4, SMU1, FAM193A, FZD5, PDLIM7, CDKN2D, ARHGAP20, CPSF2, TNIP1, THADA, PERP, SEMA6B, ZBTB21, PNRC1, SFN, TMSB10, WHRN, GCLM, BST1, TMEM177, MRTO4, SOD2, DCAF6, ZBTB17, RNF123, TGFB1I1, TNFAIP2, RNF125, WLS, PTPN1, RIPK2, SLC19A2, MOB3B, MYO1E, NFKBIE, A4GALT, MAK16, SIPA1L3, NHERF1, RIPK1, GTF2H3, LURAP1, ATP6V1B2, CORO2A, HEXIM1, RGS3, ZBTB33, ICAM1, CD14, CSRP1, TAF9B, PPRC1, IMPDH1, UPP1, COL6A1, TAGLN, WTAP, C1D, TAF4B, PRR5L, PAIP2B, CREB3L2, LRIF1, CSRNP1, BLTP3A, MIB2, TICAM1, LAMA5, MYL9, MAT2A, CEP57, ZNF358, LPP, TOR1B, SNTG2, TAF7, SSH1, STK3, PUS1, WIPF2, RND1, IPMK, AVPI1, DOK3, ST6GAL1, HMOX1, YDJC, ARHGAP32, HILPDA, NNMT, SULF1, CHD1, DOT1L, NAMPT, DHX34, CLCF1, NT5DC2, ADAMTS10, USP42, TINF2, DENND6B, CYSTM1, PPP1R8, NAIF1, HSD17B8, GPCPD1, HIPK3, PPP1R12C, RHOU, IPPK, TTBK2, APOLD1, CEBPG, SCGB3A2, ARRDC3, SIRT1, ARF6, ERI1, PTGS1, METTL5, RTKN, TXN, GTF3C4, TBCC, STK39, PIM1, ZNF592, UIMC1, BIRC3, SMOC2, GALC, AKT1S1, HYAL3, OPA3, CADM3, TSSC4, ZSWIM6, FGFR3, SAV1, CMAS, ADAMTS1, RAD1, PPP1R15B, TRIM13, DVL1, PLPP1, PLPPR2, MOB3C, NPEPPS, P4HA3, RAB12, GPN2, PI4K2A, NOS3, OSCP1, WDR43, ZHX2, TUBA4A, IL4I1, HSPA5, BHLHE40, RELB, ADRB2, ARFIP2, COG3, FOSB, SMAD3, INHBA, IGF2BP2, RORA, HINT3, ZNF316, GEM, GULP1, SPEN, EMP1, LDLR, SLC7A11, NCOA7, PPP2R2D, LSR, HSDL1, U2AF2, USP39, PCDHB16, ACVR1, FAM53C, RBM15, PTGS2, PUS7, ENDOU, TACC2, RYBP, CKS2, MTHFD2L, SLC2A13, MIPEP, SPA17, NCOA4, ANGPTL4, TRMU, GTF2H1, SFTPC, AP4S1, PCSK5, INTS6, AMPD2, DNAJC11, OSMR, MKLN1, PPIF, BCL6B, TSLP, CMTR1, ADAMTS4, UBE2V1, PLK3, SELP, RNF103, NMRK1, INSIG1, SCFD2, GRAMD1A, MAPKAPK3, PRKAB2, FBXO30, VMP1, ARMC5, CYP51A1, SPATA2, NME7, AGPAT4, SAP30BP, PFKFB3, OTUD4, PNPLA2, SETBP1, OGFOD2, PES1, SPTY2D1, SNX18, TXNRD1, ACKR1, IL1R2, EFNB2, STK40, TAF13, GPANK1, RAD18, HMGCR, GSN, CAPN15, AZIN1, CSRP2, CHAC2, DGKD, PTS, LRRC1, GTPBP4, DLST, MAFG, LAG3, DNMBP, ALDOC, MFHAS1, MAP2K4, EZH2, CCDC117, CLU, BATF3, ATF3, CFL2, ABHD17B, LYSMD3, PTPRJ, ERN1, TMEM263, ETV3, SIK2, DDR2, DUSP8, G3BP2, SLC2A1, TGIF1, PVR, CYTH1, MEGF6, BAMBI, CFAP45, SFT2D3, ATP13A3, GM2A, CBX4, PDLIM3, PAF1, PLEKHF2, ZNF394, OSGIN1, PNO1, APOO, NIPA1, ZBTB34, ZBTB11, USP53, ELOVL7, LEO1, PPP1R18, ACTR3, RAB27A, LRTOMT, TNFRSF11B, FES, CDH13, B3GNT9, OTUD3, NR4A2, CA13, TMEM150A, PTPN7, ISG20, FOXP4, SERPINF1, NAPSA, MTFMT, BIK, FAM78A, NECTIN1, EXTL2, CSNK2A2, SLC16A1, RBBP6, MAFF, TLR4, IL1R1, JAK2, KANSL3, TAB2, LIMCH1, G0S2, SDHAF2, KLHL42, PEX5, IRF2BPL, KLHL15, GCH1, PFKP, FLNB, MTF1, RAPH1, CDV3, SNRNP35, SPACA6, PRKD1, FRAT2, SLC20A1, RASSF3, NUFIP1, CXCL17, ABL1, CNOT7, ZNF664, FKBP15, TRAF6, TGFBR1, CHIC2, ORMDL3, GCNT2, DYRK2, PDCD5, TMEM158, CAPN7, SLC41A1, PRKCD, NDUFV3, CDC7, OXNAD1, MDM4, TCF15, TMEM62, USP27X, WDR5, PLXNA2, PKP4, SPAG7, SDC2, VCAN, SLC39A14, VCAM1, ATF6, SLC35D1, FPGS, SFTPB, CAND2, KIAA0040, KCNJ2, BCL3, ILF3, FUBP1, RAB3D, CRLS1, ZNF462, INO80D, NABP1, GPM6A, DCUN1D3, GMEB2, MAPKAPK2, SLC46A3, LLGL2, CH25H, ZNF516, TP53BP2, BMAL1, CD9, RAB20, GUCD1, MCM3, C1QTNF1, RHBDD3, RCC1, FURIN, UMPS, ARSJ, THBS1, NF2, MCPH1, TSR3, PER1, FILIP1L, RCAN1, FBXO11, CYB5D2, GOLPH3, INTS6L, BCAR1, NUP98, NXT2, ABL2, SAR1A, THBD, EXOC3, IL16, TSLIG3C, KIAA0930, RABEP2, KDM6B, SLC25A29, ZFAND5, TSC22D1, IL1RAP, SYNJ2, SHOC2, MAPK8, FAM110D, DCTPP1, SQSTM1, HYCC1, ITGAV, SNRPG, KCTD5, MTHFD1, SNAI2, FCHO1, RNF185, MAP3K8, SDCBP2, TOP2B, BMP2, ZNF513, ASRGL1, MRPS11, USP38, ALKBH1, NFKBIA, FYRD1, CPE, TEAD1, PLEKHG2, ANKRD33B, STK24, PRDM1, EIF6, FOSL1, EML1, GATA6, LRP1, IGF2, CFAP119, ROM1, PAPSS2, TIMP2, UBE2O, MIDN, IRAK2, LRG1, FASTKD5, MSANTD2, CHCHD7, SPSB1, FASN, CASP3, MRPS26, TFRC, DOCK11, BAZ1A, GSK3B, NR4A1, PDE4B, CSNK1G3, DUSP16, SNX8, RHEBL1, EPHA2, NOC4L, SH2B2, NBAS, ARL8B, PXDC1, IRF1, VCF1, TBC1D13, TM4SF1, VCPIP1, PIR, RNF24, IL13RA1, BMP2K, SAT1, FBXL12, FGF18, MYO18A, NAB2, NFKBIZ, SMAD2, COL6A3, NOP2, CDC42EP4, TEX2, ZNF689, AKT2, PKIG, TGS1, EIF3B, CRACR2B, PITPNM2, HPS3, VPS26B, DDX21, TIFA, LSMEM1, CYP4X1, MYO9B, LITAF, PRR7, FGFRL1, CUL2, LMO4, PHLDA1, ZYX, ERRFI1, PPP1R13L, GADD45A, CLIP1, KLF5, SPAG9, JOSD1, TP53INP2, MAML1, TANGO2, KLHL2, CINP, OLFM1, CA11, CDKN1A, CCL2, EDRF1, DENND2D, IL6ST, RASL10A, YEATS4, ZNF18, MET, RCOR1, PDLIM5, RAPGEF2, EPB41, NT5E, L2HGDH, AP1M1, EHMT1, F3, ERI2, FAM50A, AKAP12, RSPO3, RLF, ARFGEF2, ALAD, POLR2C, FGGY, COQ10B, SLC25A25, MAPK6, CHSY1, PTK2B, EGLN3, NFYA, HERPUD1, SRFBP1, ANKRD9, ALKBH2, MCUR1, SCAF4, TAF3, SNN, RRP1B, ETS2, EIF2AK4, KIF13A, ACER3, TBL3, HELB, CLDN12, BTBD9, PRPF31, HMOX2, NUAK2, ASB1, ARPC5L, NR4A3, GTF2A2, SEMA3B, PIK3CD, AMMECR1L, PHAX, SOWAHC, BCL6, ZBTB10, LMNA, SOX12, CCDC80, CCNT1, RBM34, TFIP11, GPR157, UAP1, TMEM237, DENND2C, ZFX, CDR2, PCGF5, SERPINI1, SOX7, REL, HMBS, CYTL1, MORC4, SERPINE1, CBR3, SOCS1, GPR4, TPPP3, CPED1, CDIP1, YRDC, MRPS6, NFE2L2, PTPRE, CBLL1, TBC1D31, MCTP1, STAT3, ZFP1, ADAM23, CCDC86, PLCD3, SMARCD3, PITPNC1, CCL17, ZBTB7B, EIF5, PRNP, CSTF3, MAFK, SFXN4, ARIH2, POLR3F, CRCP, MTERF3, MRGBP, CFLAR
Column: 41590_2023_1504_MOESM29_ESM.xlsx-panelG-gene

Paper: PMC10232368 (part 1 of 2)
